Source: Rummagene, which extracts columns of genes from supplementary tables. Genes are given as human symbols even where the study used another organism, and not in the table's order.

Genes (6): ATF6, CNGA3, CNGB3, GNAT2, PDE6C, PDE6H
Column: 40291_2021_Article_565.nxml--Gene
Caption: is inherited in an autosomal recessive manner and affects approximately one in 30,000 people [**1**]  Overview of achromatopsia genes, animal models and preclinical studiesATF6CNGA3CNGB3GNAT2PDE6CPDE6H

Paper: PMC8766373
